Gene lists read by software from the paper's tables and supplementary files (Rummagene). Names were converted to human gene symbols, whatever the organism studied; row order is not kept.

Genes (6): SRY NR5A1 SOX9 AR FOXL2 WT1
Column: fgene-16-1661127.nxml-TABLE_1-Gene

Paper: PMC12599990
